Gene lists read by software from the paper's tables and supplementary files (Rummagene). Names were converted to human gene symbols, whatever the organism studied; row order is not kept.

Genes (16): KYNU, SERPINB4, SAA1, CXCL8, ZC3H12A, CXCL5, S100A7, CXCL3, SOD2, NFKBIZ, PDZK1IP1, CSF3, CXCL2, STC1, CCL20, CXCL1
Column: 12325_2023_2475_MOESM1_ESM.docx-0-IL-17A_gene_set
Caption: Supplementary file1 (DOCX 148 KB)

Paper: PMC10129963
